Source: Rummagene, which extracts columns of genes from supplementary tables. Genes are given as human symbols even where the study used another organism, and not in the table's order.

Genes (17): RPS16 RPS13 RPS24 RPS26 RPS25 RPS19 RPS20 FAU RPS29 RPS27 RPS15 RPS28 HTR1E RPS18 RPS23 RPS17 RPS21
Column: Table6.DOCX-0-Population_1
Caption: from mutation equilibrium due to deficiency of observed heterozygosity and experienced genetic bottleneck (Table **S6**)  Click here for additional data file

Paper: PMC5078775
